Paper: PMC5644605
Gene lists read by software from the paper's tables and supplementary files (Rummagene). Names were converted to human gene symbols, whatever the organism studied; row order is not kept.

Column: ott-10-4955.nxml--Gene
Genes (5): KRAS, BRAF, PIK3CA, ROS1, EGFR
